Source: Rummagene, which extracts columns of genes from supplementary tables. Genes are given as human symbols even where the study used another organism, and not in the table's order.

Genes (201): DEFA3, LRRC1, CASK, NUDT11, SMIM10, TFCP2L1, FAT1, STEAP3, SLC6A19, C1QC, APOE, RUNX2, SLC1A7, FGFBP2, DLGAP5, PCDHGB3, ADAMTS1, FADS2, H3C7, KIF4A, IFIT1B, TKTL1, ERFE, DEFA1B, PCDHGA6, EFNA5, XCL1, SPON2, ZNF365, LCNL1, PCDHGB6, COL5A3, IL10, ITGB8, GRIK4, IL18RAP, HAVCR1, CMKLR1, CYB561, NUAK1, TNR, GZMK, KIR2DS4, KIF1A, FAM167A, PRSS57, KIF26A, IGFBP4, E2F7, PKDCC, RHCE, ILDR2, PCDHGA9, KLRB1, SGCD, SYNGR1, RRM2, PPM1L, FAM178B, FOXP2, ORM1, CDH1, FAM171B, FUT1, TCF7, GYPB, CCL20, ELAPOR2, SPTA1, CARMIL3, IL1A, HOXA9, IL40, GFI1B, DTHD1, PRTN3, FHDC1, ERMAP, ZNRF1, KEL, LAG3, ATP1B2, STYK1, FCRL6, KIR3DL1, HSPA1B, PTGDS, TLCD4, CDKN3, CA1, AKAP5, PBK, MYO3B, HBD, CA2, PPP1R9A, ZC3H12C, GYPE, GYPA, BCAM, AQP1, ATP10A, HOXA5, CHSY3, RAP2A, NINL, IFI27, CDC25C, PCDHGA10, KLF1, B3GNT7, MKI67, RNASE2, RYR2, KRT86, S100B, XCL2, TRIM36, DRAXIN, NME4, C1QB, DEFA1, PODN, RBM20, ADGRG1, ERG, DEPDC1B, CD38, KIR2DL1, KIR3DL2, LAIR2, CX3CR1, CYBRD1, HMCN1, PCDHGB7, KCNH2, CCDC68, RNASE3, KIFC3, KIF19, ALPK2, TLN2, TCERG1L, ARHGEF28, PRSS23, AHSP, KIR2DL3, SPTLC3, SEC14L4, CSF2, NCAPG, TNFRSF18, NMUR1, HOXA10, CTSE, KIAA1671, CCNJL, DTX1, PACSIN1, DIAPH3, ARVCF, SLC22A16, WHRN, BOK, ITGAD, EPX, PDGFRB, FSD1, CD5L, PCDHGB4, CERCAM, RFESD, PRG3, NMNAT3, ADAMTS14, ERBB2, PCDHGA11, NCAM1, GJB2, ACSL6, MCM10, ATP7B, HMMR, HOXA6, SPINK1, SLC47A1, B3GAT1, RHAG, ARK2C, RELN, LGR6, RTKN, A2M, TMEM178B, IKZF2, PRDX2, ADD2, PTCH1, FAT4, PCDHGB2, PZP
Column: NIHMS1791505-supplement-Supplementary_Tables.xlsx-Table_S4-Unnamed_1
Caption: recurrent fusions or copy number changes were found (Figure 1a, Supplementary figure 1, and **Supplementary table 1**)  Supplementary Table 1. Patients’ data in discovery and validation cohort.Supplementary Table 2. Summary of clinical features of CLPD-NK cases with hotspot CCL22 mutations (at residues Leu45, Pro79).Supplementary Table 3. Z-score of 59 cases with CLPD-NK and 12 normal NK cells from peripheral blood and bone marrow (GSE133383)68. This tables describes normalized gene expression of each sample.Supplementary Table 4. Differentially expressed genes analyzed by DESeq2 between CCL22 mutations vs others, STAT3 mutations vs others, and non-CCL22/STAT3 mutations (Others) vs others.Supplementary Table 5. Differentially expressed genes analyzed by DESeq2 between sorted BM/PB CD56bright and CD56dim normal NK cells from the public database (GSE133383)68.Supplementary Table 6. Pathway analysis using differentially expressed genes in CLPD-NK cases with CCL22 mutations, STAT3 mutations, and Other (non-CCL22/STAT3 mutations), compared with normal NK cell.Supplementary Table 7. Gene set enrichment analysis of 59 cases of primary CLPD-NK patients with CCL22 mutations v.s. others (c2all)..Supplementary Table 8. The results of intracellular phosphorylation of pERK in BaF3-CCR4 cells after treatment of CCL22 wild type/mutant proteins detected by isoplexis.Supplementary Table 9. Differentially expressed genes of engrafted NK-92 cells in NSG-Tg(Hu-IL15) mice analyzed by DESeq2 between CCL22 mutant v.s. wild type/empty vector transduced NK-92 cells.Supplementary Table 10. Gene set enrichment analysis of engrafted NK-92 cells in NSG-Tg(Hu-IL15) mice between mutant v.s. wild type/empty vector transduced NK-92 cells..Supplementary Table 11. Gene sets generated by differentially expressed genes for GSEA.Supplementary Table 12. CCL22-dependent chemokine secretion. This tables describes the results from chemokine array performed to compare chemokine secretion between gene edited CCL22 wild type and mutant NKL cell line.Supplementary Table 13. Antibody list used in the manuscript.Supplementary Table 14. Primer sequences for cloning and gene editing

Genes (201): KEL, GYPA, DTHD1, KIR3DL2, FGFBP2, GZMK, CD38, GFI1B, KIR2DL1, ATP1B2, PCDHGB6, TLCD4, DEFA1, PTGDS, PZP, COL5A3, LAIR2, TMEM178B, CDH1, ELAPOR2, IL1A, IFIT1B, GJB2, RUNX2, LCNL1, BCAM, ATP10A, RNASE2, EFNA5, S100B, PCDHGB2, RTKN, RELN, PCDHGA10, KIF19, CERCAM, CHSY3, KCNH2, CTSE, SEC14L4, RRM2, GRIK4, PKDCC, PRSS57, KLRB1, C1QB, NINL, DIAPH3, CA2, ZNF365, CD5L, TNR, ADGRG1, ORM1, HOXA10, SLC22A16, KIAA1671, CCNJL, HBD, A2M, ILDR2, HMCN1, CX3CR1, GYPE, LAG3, ARVCF, TFCP2L1, KIF26A, SPON2, CDKN3, PCDHGB7, ADAMTS14, LGR6, KIF4A, MKI67, IFI27, KIFC3, AHSP, EPX, CCL20, CMKLR1, CARMIL3, ERMAP, HOXA6, CYB561, IL10, TNFRSF18, PCDHGB3, RBM20, DLGAP5, B3GNT7, FOXP2, SPTLC3, HMMR, TCERG1L, SYNGR1, CSF2, SPINK1, KIF1A, DRAXIN, ACSL6, HOXA5, RHCE, PRDX2, SGCD, PCDHGB4, C1QC, XCL1, TKTL1, CCDC68, FAM178B, IL40, RYR2, ADD2, NCAPG, HAVCR1, CA1, APOE, ERFE, DTX1, ARK2C, CDC25C, NUDT11, FSD1, ITGAD, LRRC1, PCDHGA6, KRT86, NUAK1, FAT1, ERG, FADS2, SMIM10, DEFA1B, FAT4, NMUR1, PRG3, B3GAT1, GYPB, STEAP3, FAM167A, SLC47A1, KIR2DL3, MCM10, PDGFRB, WHRN, IKZF2, PTCH1, SLC1A7, PRTN3, SLC6A19, PBK, ALPK2, PCDHGA9, RNASE3, KIR3DL1, ERBB2, RTP5, IL18RAP, PPM1L, FAM171B, TRIM36, ARHGEF28, MYO3B, AQP1, KIR2DS4, PODN, TLN2, FHDC1, SPTA1, KLF1, CYBRD1, CASK, PPP1R9A, RAP2A, NCAM1, ZNRF1, XCL2, DEPDC1B, ZC3H12C, STYK1, IGFBP4, HOXA9, HSPA1B, E2F7, PCDHGA11, PACSIN1, ADAMTS1, AKAP5, ATP7B, FCRL6, NME4, FUT1, NMNAT3, RFESD, BOK, TCF7, RHAG, PRSS23, DEFA3, ITGB8
Column: NIHMS1791505-supplement-Supplementary_Tables.xlsx-Table_S4-Unnamed_2

Genes (165): PODN, ANO9, C22orf15, KLKB1, DDR2, GNAI1, RBMS3, VXN, PRSS23, TM4SF19, MS4A4E, RAI14, KIT, PCDHGC3, ERFE, CTSH, NUDT10, SORCS1, EPS8L3, PDGFRB, SPON2, LSR, GUCY1B1, BOK, IMMP2L, CMKLR1, INPP4B, DGKK, HAPLN3, HEY2, TOX2, COL9A2, AHR, PPP1R9A, TNFRSF1B, DPP4, RASSF8, KAZN, PCDHGA10, FGFBP2, TTC38, SMARCD3, HLA-DMA, ZNG1A, KIF19, UBASH3A, DIPK1C, GAB4, FLNA, LIM2, EFNA1, CCDC141, FHAD1, TTN, FBXL16, GZMM, NINL, STYK1, CEP68, CALB1, LCNL1, ADGRG1, PENK, GZMK, OTOF, EPHA1, GALNT18, SORBS2, IL7R, CXCR6, NCOR2, NKG7, CYB5R2, SPTSSB, RCAN3, SATB2, FLNB, SH2D3A, DAB2, CREG1, CCDC88A, AFF3, PAWR, BFSP1, MINAR1, SPECC1, HDAC11, CMTM7, SLC4A10, TECTA, AHRR, MYC, IGFBP4, BIRC3, MVB12B, HOPX, TP53TG3D, ZNF572, CCR7, ITGB5, RUNX2, DRC4, FXYD2, KRT72, PRF1, MYOM2, CAMK4, FZD4, PRRT1, AK5, GLP1R, BCAS1, F12, RAB23, SRGAP3, PTPRG, CX3CR1, SH3BP4, GPM6B, UNC93B1, CILP, UCP3, KCNK17, SOX4, XCL1, DST, SPRY1, VCL, P2RY14, SIRPG, ITM2C, TRARG1, PLEKHA4, PTPRB, HLA-DRA, IKZF4, LAIR2, NRXN2, AFAP1, GPR183, VIT, CD27, GDF9, RBPMS2, S100A13, MTSS1, THEMIS, GLI3, PROKR2, LAMA2, CMYA5, PCDH1, COL13A1, NFE2L3, TFAP2E, SLC1A7, SLC34A1, SNAP91, FCGR3A, IL23R, TGFBR3, S1PR5, GLIS3, RPS6KL1, PTPRR
Column: NIHMS1791505-supplement-Supplementary_Tables.xlsx-Table_S5-Unnamed_1

Genes (165): SLC34A1, FLNB, TGFBR3, DDR2, TRARG1, CXCR6, C22orf15, GUCY1B1, CTSH, F12, ZNF572, SRGAP3, PCDH1, SPECC1, PROKR2, CEP68, DRC4, SLC1A7, S1PR5, PTPRR, RASSF8, SH3BP4, P2RY14, HLA-DRA, GNAI1, ITGB5, GLP1R, CMTM7, GDF9, KCNK17, BIRC3, VIT, RAI14, XCL1, RUNX2, MS4A4E, CALB1, GLIS3, TTC38, DPP4, TOX2, AK5, CCR7, DST, GALNT18, IGFBP4, DAB2, SORBS2, GPM6B, KIF19, LAMA2, MGAM2, PTPRB, SOX4, EFNA1, DIPK1C, SPTSSB, FGFBP2, UNC93B1, RCAN3, BFSP1, KRT72, LCNL1, CCDC88A, PCDHGC3, PENK, CILP, FXYD2, SLC4A10, MTSS1, SH2D3A, FCGR3A, AHR, SNAP91, GZMM, UBASH3A, MINAR1, TNFRSF1B, SATB2, LIM2, FLNA, BCAS1, ANO9, KAZN, SPON2, COL13A1, VCL, AHRR, CMKLR1, RBPMS2, SORCS1, NINL, ADGRG1, ERFE, LAIR2, BOK, ITM2C, OTOF, HAPLN3, FBXL16, TECTA, PDGFRB, FHAD1, CMYA5, IL7R, THEMIS, CREG1, MYOM2, NRXN2, FZD4, ZNG1A, AFAP1, GPR183, CCDC141, PRRT1, MYC, PPP1R9A, IMMP2L, RPS6KL1, MTARC2, EPS8L3, NKG7, GLI3, NUDT10, TFAP2E, CD27, AFF3, PLEKHA4, MVB12B, HEY2, IL23R, INPP4B, PCDHGA10, HOPX, S100A13, RBMS3, SIRPG, PRF1, SPRY1, UCP3, PRSS23, CYB5R2, SMARCD3, KLKB1, IKZF4, STYK1, PTPRG, CX3CR1, PAWR, HDAC11, PODN, EPHA1, GAB4, KIT, GZMK, LSR, NFE2L3, TTN, HLA-DMA, RAB23, VXN, TP53TG3D, CAMK4, TM4SF19, COL9A2
Column: NIHMS1791505-supplement-Supplementary_Tables.xlsx-Table_S5-Unnamed_2

Genes (263): CCNY, ZYX, CCDC184, CCL4L2, ADCY10, ELOVL6, PPFIA2, CDC42EP4, ZNF714, TRIM22, LIM2, CX3CR1, CD160, SYT1, CDKN2D, MX2, DUSP2, SPACA9, ABHD8, XCL1, IFI44, ZNF813, MCTP1, SCN3A, PRR33, CUL2, AP1S3, STAG3, FGFBP2, RAPGEF2, PRUNE2, CDK20, GZMK, IFT70A, ARMCX4, PCYOX1, HGF, MGAT5, CCDC152, ZNF879, SMIM11, EPSTI1, REC8, PRSS57, BCL9L, CCND2, CEP112, NCF4, TMTC2, ACBD5, DNAH11, NPTX1, MTUS1, ATP8A2, GNAQ, DNAH6, GPR15, CD38, EPHB2, SPP1, ADTRP, ADRB2, SULT1B1, RNPEP, NHSL2, RUNX1T1, ZNF529, AGTRAP, LAIR2, DENND3, MMRN1, OR13C3, ATP8B1, ZNF761, ALPI, TAMM41, XCR1, SELL, LRRIQ1, ARMC9, ADAM28, ZNF614, JUN, ZNF736, CORIN, TRIM29, ASTL, MYLK3, PLCB1, FARP2, RBFOX2, AOC1, BEGAIN, SLCO4C1, LTB, ADCYAP1R1, DPYSL2, CXCR1, MYT1, FAT4, SH3BP5, ASPH, KIAA1549, TREML2, SORBS1, COL26A1, SERPINE1, PRKCD, LAMB3, BTG2, FBN1, NCS1, FUT7, CRTAM, TEX19, XCL2, C1orf21, ITGB7, ABI1, APOBEC4, TGFBR3, TRAT1, SLC22A4, MAT1A, C8B, TTYH2, SLC9A7, TRPS1, PIP4K2A, APBB2, MGMT, FLNA, ESD, NLGN1, CRACR2B, HMGN5, NFIB, MTURN, EGR4, ANK3, HEMGN, TIMP1, NINL, RASGEF1A, PKP4, CATSPERB, TIGIT, PRCP, ALDH1A1, TNF, FUT4, SCHIP1, LATS2, SEMA3D, SH3RF3, IFIT1, DBN1, C3AR1, TNS3, SLC26A7, C4B, SMIM24, MORN4, EPHB3, MAP1A, USP2, SLC25A24, ZNF33A, PFKM, DMKN, TET1, FOXP2, TRPM6, ZNF91, ALPK1, KLF2, BCR, KIF26A, KLRG1, TSGA10, CNR2, SH2B2, CSMD3, EPHB1, IL1RN, DYNC1I1, KLHL4, SCN4A, ZNF83, SYP, S100A4, COMMD3, LRG1, ITPRID2, IRS1, NPHP1, STAB1, EMP3, SMCO4, NALF1, AMDHD1, SBK1, TMEM50B, GPRIN1, MAGEH1, TRPC5OS, PLAU, DOK1, POGLUT2, DPEP3, MAP4K4, MFGE8, EGR1, TMEM164, PTPRM, SYT12, FAS, ADAM7, ZNF230, PIGR, AP5B1, NPAS3, CMPK2, ZNF804A, NT5C3B, PTPRZ1, CDK14, CSRNP1, ARHGAP12, PDLIM7, DAPK2, RGS2, MAP3K20, FFAR2, YME1L1, THEMIS, STON2, BMI1, OPHN1, REEP3, BIVM, RYR2, SPAG6, CCL22, KYNU, GLIPR2, KDM5B, ZNF248, NR4A2, SPOCK1, BCHE, GZMM, PSAP, PCBP3, SERPINB6, TRDN, HDHD3, EGR2, RYR1, CPED1, MTPAP, ITGB1, CRYBA4
Column: NIHMS1791505-supplement-Supplementary_Tables.xlsx-Table_S9-Unnamed_1

Genes (262): YME1L1, NR4A2, TRAT1, SERPINB6, LAMB3, TET1, ALPK1, GPRIN1, BMI1, ARHGAP12, MTUS1, PLCB1, MCTP1, BTG2, LTB, CEP112, NCS1, CCND2, C4B, DAPK2, NT5C3B, IRS1, CCDC184, SLC9A7, TRIM22, HGF, TEX19, TRPS1, ARMCX4, ASTL, DENND3, PCBP3, BCHE, AP1S3, APOBEC4, RASGEF1A, NINL, PTPRM, FAT4, JUN, DNAH6, NHSL2, POGLUT2, GNAQ, BCL9L, PRUNE2, ADAM28, OPHN1, THEMIS, ADRB2, IFT70A, IFIT1, SEMA3D, ZNF83, DOK1, DPYSL2, CX3CR1, MFGE8, FUT7, PKP4, STAB1, RYR1, PFKM, CUL2, ADCY10, CRTAM, ALPI, KDM5B, PIP4K2A, ZNF761, REC8, XCL2, SLC26A7, PIGR, FUT4, LAIR2, SELL, ARMC9, PRSS57, BIVM, LATS2, ANK3, CDK20, BCR, MAP3K20, PRKCD, FFAR2, TMEM50B, PRCP, EPHB3, TNF, ESD, MAP1A, SPAG6, ZNF230, CD38, HDHD3, IL1RN, MAP4K4, TRDN, GLIPR2, SCHIP1, C3AR1, TRIM29, REEP3, CDK14, EGR1, CRYBA4, CORIN, DYNC1I1, FGFBP2, GPR15, CNR2, CPED1, PDLIM7, ITPRID2, GZMM, MYT1, RUNX1T1, BEGAIN, ADAM7, LIM2, PPFIA2, EGR2, ABI1, MORN4, ADTRP, MTPAP, COMMD3, NFIB, NPTX1, CCL22, SORBS1, ALDH1A1, ZNF879, AP5B1, SLC22A4, DPEP3, HMGN5, MAGEH1, ZNF614, KLF2, CSMD3, FLNA, MTURN, ITGB7, TTYH2, EMP3, CCDC152, HEMGN, ZNF91, EGR4, ASPH, ATP8B1, KYNU, OR13C3, SLC25A24, SH3RF3, ZNF714, PLAU, DBN1, GZMK, EPHB2, TAMM41, SMIM11, USP2, CSRNP1, CCNY, SH2B2, CXCR1, ZNF892, TSGA10, PCYOX1, SYT1, ABHD8, C1orf21, RAPGEF2, CMPK2, KLRG1, ZNF736, NPHP1, RBFOX2, ZNF248, TIMP1, RYR2, S100A4, TMEM164, MYLK3, LRG1, SLCO4C1, CDKN2D, CD160, DMKN, PTPRZ1, CATSPERB, XCL1, TIGIT, MAT1A, ADCYAP1R1, SYT12, STAG3, KIAA1549, MGMT, SCN4A, SPACA9, MMRN1, LRRIQ1, TGFBR3, SMCO4, NALF1, APBB2, TMTC2, SPP1, DUSP2, ZNF813, SCN3A, IFI44, ZYX, SYP, AMDHD1, FAS, PSAP, EPSTI1, AOC1, ZNF804A, SPOCK1, MGAT5, ITGB1, SMIM24, CRACR2B, RGS2, KLHL4, EPHB1, TRPC5OS, NPAS3, COL26A1, ATP8A2, ZNF529, SH3BP5, AGTRAP, NLGN1, FOXP2, SULT1B1, ACBD5, NCF4, RNPEP, ZNF33A, FBN1, MX2, C8B, ELOVL6, SBK1, TRPM6, CDC42EP4, TNS3, KIF26A, SERPINE1, XCR1, FARP2, STON2, DNAH11, TREML2
Column: NIHMS1791505-supplement-Supplementary_Tables.xlsx-Table_S9-Unnamed_2

Genes (29): PZP, RBM20, DTX1, HOXA9, XCL1, CSF2, IL1A, CYB561, RTKN, IL18RAP, CCL20, ALPK2, A2M, HOXA6, ITGB8, STYK1, TFCP2L1, ZC3H12C, TCF7, SPINK1, GJB2, HSPA1B, WHRN, CASK, TNR, HOXA5, XCL2, IGFBP4, FAM171B
Column: NIHMS1791505-supplement-Supplementary_Tables.xlsx-Table_S11-Supplementary_Table_11_Gene_sets_generated_by_differentially_expressed_genes_for_GSEA

Genes (76): KIFC3, KIR3DL2, KIR3DL1, SLC6A19, SLC1A7, IL10, PRTN3, KIR2DL3, COL5A3, FGFBP2, ERBB2, CARMIL3, MYO3B, CX3CR1, C1QC, FSD1, ARVCF, CHSY3, SLC47A1, TKTL1, PDGFRB, FCRL6, E2F7, KIR2DL1, AKAP5, B3GAT1, HAVCR1, EFNA5, CMKLR1, KIAA1671, KIF19, PCDHGB7, BOK, CD5L, LAIR2, CERCAM, IKZF2, NUDT11, KRT86, PTCH1, PCDHGA9, H3C7, PCDHGA11, PTGDS, S100B, KLRB1, PBK, CD38, GRIK4, ITGAD, PCDHGB6, NMUR1, LAG3, FOXP2, LGR6, PCDHGB2, NUAK1, ADGRG1, PPM1L, ADAMTS14, RAP2A, ATP10A, RRM2, PODN, SYNGR1, TLN2, FADS2, PRSS23, PCDHGA10, TCERG1L, NINL, SPON2, HBD, PRSS57, KIR2DS4, IFI27
Column: NIHMS1791505-supplement-Supplementary_Tables.xlsx-Table_S11-Unnamed_1

Genes (39): IFIT1, GZMK, CMPK2, FFAR2, TAMM41, COMMD3, XCR1, NFIB, MYLK3, DPEP3, NCS1, HDHD3, TRIM22, REC8, TRPM6, ELOVL6, ZNF248, TRAT1, DYNC1I1, C4B, SERPINB6, IFI44, REEP3, MTURN, ATP8A2, ADCY10, FAS, ATP8B1, GNAQ, HEMGN, NINL, SPACA9, GPR15, CPED1, EPSTI1, CCND2, FUT4, EPHB2, SPAG6
Column: NIHMS1791505-supplement-Supplementary_Tables.xlsx-Table_S11-Unnamed_2

Genes (133): NPHP1, CCDC152, MYT1, AMDHD1, PKP4, SCHIP1, IRS1, EGR1, ADCYAP1R1, ABHD8, RGS2, PRKCD, MFGE8, SEMA3D, RNPEP, KIAA1549, MGAT5, LTB, RASGEF1A, DAPK2, ZNF761, PDLIM7, TRPS1, RBFOX2, FGFBP2, CNR2, OPHN1, AP1S3, PTPRM, LAMB3, RYR2, EPHB3, FLNA, DMKN, NT5C3B, SH3RF3, ADRB2, SYT1, CSRNP1, NR4A2, LATS2, APBB2, ALDH1A1, APOBEC4, SULT1B1, NLGN1, MMRN1, DNAH6, MORN4, ALPK1, DUSP2, SELL, DNAH11, GPRIN1, TRPC5OS, CDC42EP4, PCYOX1, DBN1, ITGB7, MCTP1, SCN4A, ZYX, MAP1A, MAP3K20, SLC25A24, EGR4, AP5B1, STON2, SPP1, TNS3, GZMM, SPOCK1, CDK14, ALPI, NPTX1, CCDC184, ITPRID2, CD38, DPYSL2, ZNF230, SH2B2, IL1RN, ARMCX4, TSGA10, PRUNE2, TMTC2, LAIR2, SYT12, SERPINE1, ESD, SLC26A7, CXCR1, RUNX1T1, FUT7, DOK1, DENND3, NHSL2, GLIPR2, SYP, TREML2, ADAM7, PLAU, SLC9A7, SCN3A, S100A4, KLHL4, CRYBA4, SBK1, LRG1, BCR, USP2, MAP4K4, HGF, ADTRP, EGR2, CDK20, KDM5B, TRDN, PIGR, TEX19, ZNF804A, AOC1, ZNF736, ARMC9, EPHB1, SLC22A4, C1orf21, ASTL, SMIM24, THEMIS, PFKM, CORIN, TIMP1
Column: NIHMS1791505-supplement-Supplementary_Tables.xlsx-Table_S11-Unnamed_3

Genes (58): SMIM11, C8B, KLRG1, FAS, ZNF83, CPED1, TAMM41, ARHGAP12, PSAP, STAB1, MAGEH1, ADAM28, FUT4, ZNF33A, TMEM50B, MGMT, TMEM164, ATP8B1, SERPINB6, DYNC1I1, ANK3, CCNY, REC8, XCR1, NCS1, EPHB2, CCND2, CUL2, TRPM6, SPAG6, BMI1, ACBD5, HDHD3, COMMD3, SORBS1, ABI1, GZMK, MTURN, ITGB1, YME1L1, LIM2, ZNF614, IFI44, PCBP3, ASPH, CCL22, PRR33, TET1, PIP4K2A, ATP8A2, TIGIT, NFIB, C3AR1, TRAT1, CRACR2B, MTPAP, ZNF248, MX2
Column: NIHMS1791505-supplement-Supplementary_Tables.xlsx-Table_S11-Unnamed_4

Genes (149): BEGAIN, CRYBA4, XCL1, MAP1A, KIF26A, CD38, SCN4A, SLC9A7, CCDC184, GPRIN1, PRCP, EPHB1, TEX19, ABHD8, ZNF714, NCF4, SCHIP1, AP1S3, LTB, CSRNP1, LAMB3, SBK1, JUN, KLF2, MAT1A, SPP1, KYNU, APBB2, CSMD3, KDM5B, IFT70A, LRRIQ1, ZNF230, CXCR1, KIAA1549, BCR, ALDH1A1, BTG2, RNPEP, LATS2, STON2, TNF, SLC25A24, PLCB1, PRSS57, ZNF91, EMP3, ITPRID2, COL26A1, TRIM29, SEMA3D, GZMM, AGTRAP, SYT12, IL1RN, EGR4, ZNF761, ITGB7, ZNF879, CATSPERB, DNAH6, CCDC152, FOXP2, TRPC5OS, SLC26A7, STAG3, SMIM24, THEMIS, NALF1, PTPRM, NT5C3B, NPAS3, SELL, PRKCD, SERPINE1, ADRB2, CORIN, GLIPR2, SH3BP5, ZNF529, DAPK2, CD160, NLGN1, ALPK1, OR13C3, AP5B1, ZNF813, TRPS1, RAPGEF2, HGF, ZNF804A, FGFBP2, DUSP2, XCL2, ALPI, MAP4K4, MGAT5, MMRN1, SYT1, CRTAM, RGS2, CDKN2D, SYP, RASGEF1A, SLCO4C1, EGR1, POGLUT2, MFGE8, MCTP1, PIGR, SULT1B1, ESD, CEP112, CCL4L2, FBN1, FARP2, BCHE, TIMP1, ZNF736, EGR2, CDC42EP4, SMCO4, PKP4, S100A4, FUT7, TGFBR3, HMGN5, NPTX1, PPFIA2, CX3CR1, BIVM, PTPRZ1, CNR2, MTUS1, SH3RF3, C1orf21, RYR1, BCL9L, OPHN1, NR4A2, FAT4, MAP3K20, PDLIM7, DMKN, TRDN, TSGA10, IRS1, NPHP1, TTYH2
Column: NIHMS1791505-supplement-Supplementary_Tables.xlsx-Table_S11-Unnamed_5

Paper: PMC9117519
